Paper: PMC10259366
Source: Rummagene, which extracts columns of genes from supplementary tables. Genes are given as human symbols even where the study used another organism, and not in the table's order.

Column: 13148_2023_1515_MOESM11_ESM.doc-0-Genes
Caption: Total RNA was extracted by AG RNA Pro Reagent (Catalog: AG2**11**)  Additional file 11: Table S2. qPCR primers used in this study
Genes (6): MMP1, SACK1D, MYLK2, CCDC112, EPHX4, STC2
